Paper: PMC8314608
Gene lists read by software from the paper's tables and supplementary files (Rummagene). Names were converted to human gene symbols, whatever the organism studied; row order is not kept.

Column: 12943_2021_1393_MOESM3_ESM.xlsx-Supplementray_Table_1-Unnamed_1
Caption: advantage of publicly available ‘omics’ data and filtered them in a multi-step approach (Fig. **1**)  Additional file 3: Supplementary Table 1. Overexpressed genes in EwS compared to normal tissues and their prognostic relevance. Supplementary Table 2. Clinicopathological characteristics of EwS patients for the mRNA (discovery) and TMA-cohort (validation). Supplementary Table 3. Multivariate analysis for RRM2 expression and clinical parameters in the mRNA (discovery), TMA-cohort (validation) and joint-cohort. Supplementary Table 4. Commonly regulated genes upon RRM2 silencing and pharmacological inhibition by triapine. Supplementary Table 5. Oligonucleotide sequences
Genes (264): PRSS35, ABRAXAS1, FLRT2, C14orf39, PJVK, TNFAIP6, KIT, WNT5A, NR0B1, TMSB15A, GDF10, UBE2C, PCDHB6, NCKAP5, IFT81, STK32B, GRP, PTPN13, PCDHB5, SOX6, PCSK1, EGR2, RNF141, HERC4, IBSP, HOXC10, NMI, XG, IRS1, PAPPA, ZNF703, NPY5R, CPNE4, ITM2A, TRPM4, PLPP6, HMCN1, MYO10, NUDT11, KMO, CHD3, ZSWIM6, TTLL6, LDB2, CALCB, PGAP1, CSPG5, SYT4, XKR4, ABHD6, IL1RAP, KIF18B, ENPP3, TRIM35, RCN3, POU3F2, NKX2-2, SLC25A21, POSTN, CENPF, PEG3, ZNF883, ADRB1, ZDHHC21, PADI2, PLD5, TIMP1, PBK, IPO5, MACROH2A2, STEAP1, PCDHB14, TFAP2B, DLG2, KDSR, PRC1, UBE3D, CADPS2, HOXD13, KL, ERF, HOOK1, OTUD3, CLSTN2, ATAD2, MSC, GYG2, PCDH8, ASPM, JPH1, TWIST1, CALCA, ZNF300, FRZB, MND1, LMNB1, WASF1, RRM2, JAK1, NPFFR2, CDC20, ZNF594, RUNX3, FAT4, MROH2A, TRMT9B, CDC37L1, DNAJC12, CCND1, GLG1, RNF182, SHISA6, HOXD10, SMARCC1, JAKMIP2, CYP24A1, DCDC2, OPLAH, NTS, CCDC171, LPAR4, EZH2, NPY, NPW, PPP1R1A, KIF20A, EPHA4, AMER2, PAX7, CYP4F22, RCCD1, FREM1, KIF14, DKK2, TSPAN8, UNC5A, MMP9, CLEC11A, SLC17A8, KIF15, CENPE, NUF2, SIAH3, HOXD9, SOX11, QRFPR, ZNF135, BHLHE22, HOXB13, ENPP1, ZNF711, STARD13, TOX2, NXPH2, NLGN4X, ID2, CUX2, GINS1, EGR4, ZIC2, LRRC37A3, TLE2, NPTXR, ADGRG2, TMEM132B, PRTFDC1, FCGRT, SCNN1G, ATP1A1, DNAJC9, SLFN11, PFAS, OTOGL, HS3ST4, ARTN, PTGER3, GAS2L3, PRAME, STEAP2, TENM2, BUB1B, DACH2, ZNF704, POU3F1, KRT40, SPHKAP, MSX1, CENPH, CYP26B1, RAMP1, DCX, KIF4A, SIM2, HOXC11, LONRF1, HOXC4, TCERG1L, KRT12, TAFA5, LRFN5, HOXC9, TMEFF2, PGLYRP2, NEUROD6, GLCE, POU4F2, FNDC1, LINGO1, LOXHD1, CYP27C1, TOP2A, ABCA5, NPY1R, OLFML2B, PENK, STEAP3, LIPI, HOXD11, PRAC1, GPX7, SLCO5A1, CNMD, MN1, FOXM1, RBM11, DCHS2, TSHZ3, APELA, KASH5, NAF1, SLC24A3, CCK, GRM2, FAT3, CDH8, DAPK1, PRKCB, IRS2, PARP11, KIF23, TIGD1, RCOR1, PAFAH1B3, RIPOR3, MAGED1, INSC, TDRD3, OLFM3, ERFE, NTRK1, ADRB3, MMP13, ARC, CDH11, BDP1, SYCP1, CLDN1, NDST4, NCAPG, VRK1, ARX, SCN9A, BCL11B, HOXC6

Column: 12943_2021_1393_MOESM3_ESM.xlsx-Supplementary_Table_4-Supplementary_Table_4_Commonly_regulated_genes_upon_RRM2_silencing_and_pharmacological_inhibition_by_triapine
Genes (274): DHPS, H4C13, NEK4, PRKAR2B, NSMCE4A, NDUFAB1, UBTD2, TMED3, MT1G, PSRC1, AVEN, SMC4, LIG4, NAA38, RECQL, WDR54, GLTP, NDE1, ENDOG, CNOT3, XPNPEP3, GAS2L3, NFIL3, ALDH6A1, ASIC2, VBP1, HDAC6, ODAD2, MTFR1L, NPDC1, KNSTRN, ZNF689, DEPDC1B, ATXN7L1, CTNNAL1, PRKX, RBMS2, RABEP1, CDCA4, WDR35, TMEM135, PHF2, SEH1L, RBL1, AP3D1, GCFC2, SNAI2, RBM45, ZNF577, EGR1, KIF11, DOCK1, PKP2, NDUFAF3, TM7SF2, CARS2, SPOPL, TBC1D22A, FEZF1, RASA2, RAB28, TDP1, FXN, CTSL, SLC25A52, CDC20, MPHOSPH9, SACS, IFI6, TMTC4, TESK1, TSLIG3B, DLAT, LMNB2, FAM43A, ANAPC15, RUMY2, AMIGO2, ADAT2, HMG20B, ZNF696, GPKOW, CCSAP, ANKRD28, CLSPN, UTS2, FBXO43, WDR46, IQGAP3, BCL11B, EEIG2, SLC39A14, NUF2, SPATC1L, MTR, MAPT, WDR18, CNPPD1, ALS2, ETFDH, ZNF692, NDUFS7, H4C4, STC2, STK38L, KLC2, CAMKK2, NUDT12, POU3F2, FTSJ1, H1-3, DARS2, CDH4, IVD, RASSF2, PI4K2B, SECISBP2, NDUFA7, VPS13A, LAMTOR2, WWC3, NAPG, ARID2, ZNF286A, PBX2, SPAG5, MRPS34, NDUFA5, BAIAP2, DUS3L, TTLL1, ABRAXAS1, INTS10, CEP128, GCSH, ZNF316, CDK14, EMB, PARP16, NOL6, APELA, E2F8, DENND6A, NALF2, ALDH18A1, VAX1, TIPIN, LMNB1, TMEM120A, ECT2, NTPCR, NIPSNAP2, SLC24A3, NIF3L1, E2F4, GAMT, LDLRAP1, G2E3, DCDC2, PDE9A, ZBTB8A, LRTOMT, NTAQ1, RAB3A, SUN2, PHLPP2, PCOLCE, ANXA2R, SDHAF3, BRCA2, SLC1A5, SPA17, ALG10, ELOVL2, ZNF33B, PTGES2, H2BC3, SNRPC, IVNS1ABP, ZCRB1, SMAD3, CHCHD7, RRAGB, LIG3, CRLF3, HCFC1R1, ERMAP, CCPG1, MLX, RABL2B, RUMY3, ELOB, R3HCC1, API5, XPC, H2BC14, SEMA3A, MT1F, CCNY, GALNT10, NHLRC2, CLYBL, NKAIN1, ARHGEF39, KCNN1, PSD3, PEF1, TENT4A, TRMT13, TRAPPC12, POP5, CBR4, LRRC58, CCNF, CAPN6, FBXW8, CEP70, GTSE1, KIF15, CENPA, LAMTOR1, CRAT, CENPU, MZT1, PBK, PIMREG, HMBS, ISOC1, IGF1R, MARVELD1, DUSP22, XTBD1, PLAG1, TARBP1, LIG1, SUDS3, IQCK, MCRS1, SUMO3, VPS54, CDCA3, HIRIP3, SPATA6, LMF1, CENPE, CORO1A, ZNF33A, POLA1, NPR3, ZNF211, CRMP1, BET1, RUMY1, ESRRA, L3MBTL2, APOOL, SREBF1, ALG10B, KAT5, DIXDC1, TARS3, SCMH1, DXO, HACL2, SP4, ZBED8, PCYT2, H2AC21, FAM111B, MEX3B, ZNF777, LRP8, TRDMT1, ATG4A
